Paper: PMC3553106
Source: Rummagene, which extracts columns of genes from supplementary tables. Genes are given as human symbols even where the study used another organism, and not in the table's order.

Column: pone.0054830.s009.xls-Table_S6-Unnamed_3
Caption: 93 probes representing 76 commonly expressed genes in all PanIN and PDAC samples. (XLS)  Click here for additional data file
Genes (69): AADAC ACTA2 AGR2 AHCY ARHGAP30 ARSL ASNS BACE1 BCAT1 CARMIL3 CAV1 CCKBR CCN1 CNTROB COL1A1 COPB2 CXCL12 EBF4 EGR1 EIF3D EIF3J EIF4EBP1 EMP1 EPRS1 ETV5 F3 FHL2 FMOD HBB HSPA5 HSPA8 IL22RA1 IMPDH2 ISG15 KCTD14 KLF3 KLF6 LDLR LRRC59 MIB2 MTHFD2 MYADM MYLK NFKBIZ NR5A2 OGA OTOP2 PHGDH PPP1R14B PSAT1 PSEN2 RBP1 REG3G S100P SERP1 SERPINE1 SH3BP4 SIDT2 SLC1A2 SLC1A4 SLC20A1 SLC25A22 SLC33A1 SPACA3 SPX SSR3 TFF1 THBS1 YARS1

Column: pone.0054830.s008.xls-Tables_S5AB-Table_S5A_Comparison_of_non-X_PanIN_samples_to_PanIN_proteomics_data_Sheng_et_al_2009
Caption: Comparison of non-X (A) and PanIN-X samples (B) to PanIN proteomics data. (XLS)  Click here for additional data file
Genes (150): ACTA2 ACTB AGR2 AGR3 AHCY AHNAK AKR1B10 ALB ALDH2 AMBP ANXA1 ANXA2 APRT ARF1 ASPH ATP2A2 ATP5F1D C1orf116 C3 C4B CA2 CALD1 CANX CAP1 CAPNS1 CAST CAVIN1 CCT4 CFL1 CLTC CLU COL1A1 COL1A2 COL3A1 COL6A2 COPB2 COPZ1 CPA1 CTSC DDAH2 DDOST DPYSL2 EEF1B2 ENDOD1 ERP27 FASN FBN1 GADD45GIP1 GATM GDI2 GNAS GOLM1 GSN H2AC7 HBA2 HBB HEBP2 HINT1 HLA-A HLA-B HLA-DRA HSP90AA1 HSPA5 HSPA8 HSPB1 HSPD1 IGFBP2 IGL KRT19 LBH LCN2 LDHB LGALS3BP LGALS4 LMNA LUM LYZ MARCKS MARCKSL1 MATR3 MLPH MSN MUC5AC MUC5B MUC6 MYH14 NME1 NONO OGN OLFM4 P4HB PARP1 PCBD1 PCBP2 PDIA2 PDIA3 PDIA4 PDIA6 PDLIM1 PGBD5 PGM1 PIGR PPIB PPP1R1B PRDX1 PRKAR2A PTMA RAB2A RAB3D RBMX RPL18A RPLP0 RPN1 RPS21 RRBP1 RTN4 S100A6 S100P SELENBP1 SERPINA1 SERPINA3 SERPINF1 SFN SLC12A2 SLC25A5 SND1 SPTAN1 SPTBN1 SSR4 SYNCRIP TAGLN TAX1BP3 TFF1 TFF2 TGM2 TKT TMED10 TPM1 TPM2 TTLL3 TUBA1B TUBA1C UBC VILL VIM VPS35 YBX1 YBX3 YWHAB YWHAZ
